Paper: PMC7574741
Source: Rummagene, which extracts columns of genes from supplementary tables. Genes are given as human symbols even where the study used another organism, and not in the table's order.

Column: JPBS-12-308.nxml--Formulation_code
Caption: preparation of drug-loaded nanoemulsion followed by further characterization. Stability test findings are reported in **Table 2**  Thermodynamic stability test of different formulation selected from phase diagramsHeating/cooling cycleF1F2F3F4F5F6F7F8F9F10F11F12F13F14
Genes (10): ATP5PF, F2, F7, F5, F9, F8, F11, F10, F3, F12
